Gene lists read by software from the paper's tables and supplementary files (Rummagene). Names were converted to human gene symbols, whatever the organism studied; row order is not kept.

Genes (9): APOBEC3H, APOBEC3F, APOBEC4, APOBEC3G, APOBEC1, APOBEC3A, APOBEC2, APOBEC3D, APOBEC3C
Column: fgene-05-00249.nxml--Gene_symbol
Caption: mononuclear cells (PBMC). From a dataset of miRNA expression profiling in HIV1 infected PBMC (GSE44**3**)  Targets of miRNAs expressed in HIV infected PBMCs on human APOBEC family genesAPOBEC2APOBEC3GAPOBEC3DAPOBEC4APOBEC1APOBEC3AAPOBEC3FAPOBEC3CAPOBEC3H

Paper: PMC4114262
